Gene lists read by software from the paper's tables and supplementary files (Rummagene). Names were converted to human gene symbols, whatever the organism studied; row order is not kept.

Genes (17): RGS1, RGS10, RGS11, RGS12, RGS13, RGS14, RGS16, RGS18, RGS2, RGS21, RGS3, RGS4, RGS5, RGS6, RGS7, RGS8, RGS9
Column: fphys-03-00095.nxml--RGS_protein
Caption: intrinsic GTPase activity to facilitate termination of both Gα- and Gβγ-mediated cellular signaling (Figure **1**)  Canonical RGS protein structure, GAP activity, and expression in cardiac tissueRGS17/RGSZ2RGS19/GAIPRGS20/RGSZ1RGS1RGS2RGS3RGS4RGS5RGS8RGS13RGS16RGS18RGS21RGS6RGS7RGS9RGS11RGS10RGS12RGS14

Paper: PMC3368389
